Paper: PMC8306811
Gene lists read by software from the paper's tables and supplementary files (Rummagene). Names were converted to human gene symbols, whatever the organism studied; row order is not kept.

Column: life-11-00642.nxml--Marker
Caption: with regard to survival (RFS, PFS, CSS, and OS) were defined using ROC analyses (**Table 3**)  Cutoff values for AR, KRT5, and KRT20 with regard to recurrence-free survival (RFS), progression-free survival (PFS), cancer-specific survival (CSS) and overall survival (OS) for patients within the NMIBC cohort (n = 95)ARPFSCSSOSKRT5KRT20
Genes (5): AR, CMAS, KRT20, KRT5, MID1
